Gene lists read by software from the paper's tables and supplementary files (Rummagene). Names were converted to human gene symbols, whatever the organism studied; row order is not kept.

Genes (35): ALB, ANGPTL4, ASB5, C1S, CGRRF1, CIRBP, CTSB, DIABLO, EBAG9, ENOX2, EXOSC2, FABP5, FAM153A, FKBP5, GGA2, JAGN1, LAMTOR3, LHFPL6, LMTK1, MCTP1, METTL23, MRPL17, MTAP, NFKBIB, OSGIN1, PEX16, PSMF1, REG1A, SETD5, TAX1BP1, THOP1, TRIM73, UBE2M, VWF, ZNF75D
Column: TRC2-8-e12358-s003.xlsx-ST_1_-_DEGs_Combined_Analysis-Unnamed_1
Caption: genes are displayed in Table 1; the full DEG list is available in Table **S1**  SUPPORTING INFORMATION  Click here for additional data file

Genes (23): APPL1, CCDC183, COMMD10, CSNK1D, EXD2, FXYD6, GALK2, H4C3, H4C8, LRWD1, METAP1, NDUFAF7, NHLRC3, NUP188, POLDIP3, PRR14L, PSMC1, REXO4, SIK1, TRO, TTC38, TYW1B, VPS4A
Column: TRC2-8-e12358-s003.xlsx-ST_1_-_DEGs_Combined_Analysis-Unnamed_11
Caption: genes are displayed in Table 1; the full DEG list is available in Table **S1**  SUPPORTING INFORMATION  Click here for additional data file

Genes (299): AAGAB, ABR, ADAP1, ADCY10, AGAP6, AJAP1, AKR1A1, AP2A1, ARHGAP35, ARHGAP39, ARL6IP4, ARL9, ARSG, ASB5, ASS1, ATF5, ATMIN, ATP1A3, B3GLCT, B4GALT7, BAD, BAIAP2, BAIAP2L2, BMP2, BTBD17, C1GALT1C1L, CAMK2B, CARD11, CARHSP1, CC2D1B, CCSER2, CCT6A, CDC20, CDKL3, CDKN1A, CENPF, CERS4, CFHR2, CHAF1B, CLCN6, CNDP1, COL9A2, COTL1, CREG2, CSNK1A1, CTIF, CTPS2, CTSB, CUL3, CYTH2, DBF4, DBI, DEXI, DGUOK, DIABLO, DPYSL4, DTX1, EBAG9, ECM1, ELF2, ENOX2, ERCC3, ERH, ETNK2, FABP5, FAM107B, FAM181A, FAM50A, FAM78B, FCGR3B, FHL3, FKBP2, FKBP5, FKRP, FURIN, GABARAPL1, GABARAPL2, GAD2, GALNT18, GALNT6, GAPDH, GCSAM, GDNF, GLI4, GLRX3, GNL3L, GNPTAB, GPR137B, GPS2, GUCY2C, HAS3, HBA2, HBD, HBG2, HLA-DRB4, HNRNPC, HOXD1, HSD11B1L, HYDIN, ICA1, IL5RA, IMMP1L, INTS1, ITGA2, KBTBD3, KCNE5, KCNH2, KCNK3, KIAA0825, KLK15, LAMTOR3, LHFPL6, LHX9, LMTK1, LOC728392, LORICRIN, LTB, MAP3K3, MAST3, MATK, MAX, MCTP1, MCUB, MED9, MICAL2, MIF, MMS22L, MOG, MPL, MPRIP, MRPL1, MRPL17, MRPL55, MRPS11, MRPS16, MRPS18B, MRPS27, MSL2, MSMO1, MTRF1L, MTX1, MYBL1, MYOC, MZF1, NACAD, NAPEPLD, NAT14, NCDN, NHERF1, NKX3-1, NQO1, NSMCE4A, NUDT12, NUPR1, NUPR2, OAZ2, OCIAD2, OR2V2, OSGIN1, OTOGL, P2RY2, PACRG, PAFAH1B3, PALM, PARVB, PEG3, PEX16, PGF, PGP, PHLDA1, PHLDA3, PIP5K1B, PIR, PLEKHF1, PNRC2, POLL, PPBP, PPP1R12B, PPP1R14A, PPP2R3B, PQBP1, PRELID3A, PRPS1, PRXL2B, PSMC1, PSTPIP1, PTPRE, QDPR, RABGAP1, RAD23B, RAMP1, RBFOX1, REXO5, RGS12, RHBDD1, RIIAD1, RIN1, RNF185, RNF26, ROR1, RPA3, RPL29, RPS14, RPS21, RPS8, RPUSD1, RPUSD4, RRN3, RRS1, SAGE1, SAMD15, SCAND1, SCGN, SCX, SLC24A4, SLC26A11, SLC2A5, SLC35C1, SLC46A3, SLC5A10, SMYD3, SNAPC4, SNRNP200, SNX22, SOCS3, SORBS1, SORCS1, SPECC1, SPMIP6, SPP1, SPSB2, SPTLC3, SRM, STX1B, SUB1, SUPV3L1, SUSD1, SYT14, TACC2, TADA2B, TAF15, TANGO2, TAX1BP1, TBC1D10B, TCERG1, TDG, TEKT1, TFPT, TH, THOP1, TKT, TMA7, TMEM130, TMEM222, TMEM255A, TOM1L1, TOX4, TP53I3, TPM3, TPST1, TRAPPC12, TRAPPC6A, TRAPPC6B, TRAPPC9, TRIM51, TRIM73, TRIM9, TSGA10, TSPAN11, TSPYL2, TXNDC11, UBAC1, UBD, UBE2D2, UBE2M, UHRF1, UPF3A, UPP1, USF2, VAMP2, VKORC1, VRK3, WARS1, WDR76, WFIKKN1, WNK1, XKR6, YAF2, YJEFN3, ZBTB16, ZCCHC18, ZG16B, ZMYND12, ZNF136, ZNF274, ZNF557, ZNF622, ZNFX1, ZRSR2
Column: TRC2-8-e12358-s003.xlsx-ST_2_-_DEGs_OB-Unnamed_1
Caption: genes are displayed in Table 1; the full DEG list is available in Table **S1**  SUPPORTING INFORMATION  Click here for additional data file

Genes (349): ABCA1, ABI1, ACACB, ACADM, ACER3, ACVR2A, ADAMTSL3, AEBP1, AHNAK, AK4, AKIP1, ALG13, ALOX12, ALOX15, AMY1B, ANKRD20A1, ANKRD29, ANO6, ANP32A, ANPEP, APP, APPL1, ARHGAP20, ARMC10, ARMCX1, ARPP21, ASMTL, ATIC, ATP1A2, ATP23, BAZ1A, BCAN, BCL6B, BCOR, BLOC1S6, BOD1, BRMS1L, BRWD1, C1R, CACYBP, CALU, CAPRIN2, CASP9, CBL, CBY1, CCDC183, CCDC66, CCND1, CD302, CD83, CDK20, CENPN, CETP, CLDN5, CNTN1, COG3, COL1A1, COL1A2, COL4A1, COL6A3, COL7A1, COMMD10, CPM, CPXM2, CRH, CSNK1D, CTDSP2, CWC27, CYP2R1, CYP2U1, DISP3, DIXDC1, DMXL2, DNAJA1, DNASE1L1, DNASE2, DNM1L, DOCK6, DSCAM, DYNC2LI1, DYNLL1, DZIP3, ECM2, EFCAB7, EHHADH, EIF2B1, EIF3CL, ELF4, EMCN, EP300, EPAS1, EPHA5, EVI5L, EXPH5, FAM156A, FAM220A, FAP, FBLN1, FCN3, FGF12, FHDC1, FHOD1, FIBCD1, FILIP1L, FJX1, FKBPL, FLT3, FNDC3B, FOLR2, FOXQ1, FRAS1, FRS2, FSTL1, FXR1, G3BP2, GABRA1, GAN, GAS2, GFM2, GFPT1, GFRA3, GJB2, GLE1, GLIPR1, GLRB, GLRX, GLS2, GNG11, GPC2, GPD2, GPR137C, GPR146, GRIK1, GRIK2, GRTP1, GSR, GTF2I, HIGD1B, HINT3, HIRA, HIVEP1, HMG20B, HNRNPA3, HNRNPH3, HS3ST5, HSPA1B, HSPA1L, HSPA8, HSPD1, HSPE1, HSPH1, IGSF1, IL16, IL17RB, IL33, ITM2A, IVNS1ABP, JMJD1C, KANK4, KBTBD3, KCNJ13, KHDRBS3, KLF2, KMT2E, LAMA4, LCOR, LEO1, LIPT1, LONRF2, LRP4, LRRFIP2, LRRN1, LRRN3, LTBP2, LTN1, LY6H, MAGEH1, MAMDC2, MAP1S, MDN1, ME2, METAP1, MFN1, MGAM, MIA, MIPEP, MPEG1, MRAS, MRPL30, MRPL42, MSRB3, MVP, MXRA8, MYLIP, MYOF, NAB2, NAP1L2, NBN, NCK2, NCS1, NDNF, NEFL, NEFM, NFE2L2, NFYA, NGDN, NHLRC3, NMNAT1, NOP14, NOTCH3, NPY, NR1D2, NR2F2, NTNG1, NUDT6, NUDT9, OAZ3, ODF2L, OIP5, OMA1, OPHN1, OR2A42, OTUD4, OXSR1, PCDH10, PCDH9, PCLO, PCSK5, PDE1A, PDLIM1, PHF20L1, PHTF1, PIP4K2B, PKDCC, PKIA, PLAT, PLEKHA1, PLPP1, PLPP3, POLD4, PPIL3, PPM1A, PPM1B, PPM1H, PPP2R1B, PTEN, PTPN13, RAB11A, RAB23, RAB28, RAB2B, RABGGTB, RALGAPB, RANBP3L, RAP1GDS1, RAPH1, RASD2, RASGEF1C, RBM18, RBM4B, RBMS1, RCN2, RGS4, RNASE1, RNF214, RP2, RUFY3, S100PBP, SASH1, SCAF11, SCN2B, SDR39U1, SFXN1, SGMS1, SHISAL2A, SIPA1L2, SLC15A3, SLC1A5, SLC22A2, SLC22A5, SLC22A6, SLC25A26, SLC38A9, SLC4A7, SLC7A9, SLCO2B1, SLCO3A1, SOX13, SOX18, SPATS2L, SPHKAP, SPIN1, SPTBN1, SPTLC1, SRPK2, SRSF6, ST3GAL1, STAG2, STK10, STMN2, SUDS3, TAF1L, TBC1D16, TBC1D31, TBCK, TCF12, TEK, THAP1, THYN1, TIA1, TIMM10B, TIPRL, TJP1, TLR6, TMEM131, TMEM51, TMEM64, TMT1A, TNFAIP8, TNFRSF19, TNRC6C, TNS3, TRIM9, TRO, TSEN54, TSHZ2, TSPAN10, TSPAN13, TTC9, TTR, TWF1, TYW1B, UAP1L1, UCKL1, UGP2, UHMK1, VIT, WASF2, WASF3, WRNIP1, ZBTB20, ZBTB34, ZC3H11A, ZFHX3, ZFP57, ZIC2, ZNF322, ZNF626, ZSCAN9
Column: TRC2-8-e12358-s003.xlsx-ST_2_-_DEGs_OB-Unnamed_11
Caption: genes are displayed in Table 1; the full DEG list is available in Table **S1**  SUPPORTING INFORMATION  Click here for additional data file

Genes (352): AAMDC, ABLIM2, ACOX2, ACTA2, ACY1, ADRB2, AKR1A1, ALB, ALDH1A3, ANKRD13A, ANXA1, ANXA9, AQP4, ARHGDIB, ARHGEF40, ARL9, ARPP19, ASB5, ASPA, ASS1, ATRAID, ATRN, AVPR2, B3GALT2, BAALC, BCAS1, BLOC1S1, BRPF1, BTF3, C1S, C1orf162, C1orf198, CACNB2, CARNS1, CAVIN1, CCDC97, CCL26, CCNA1, CD44, CD68, CD9, CD99, CDC20, CDC50B, CDK5RAP2, CDK5RAP3, CDR2L, CERS2, CFB, CFH, CGRRF1, CHIC1, CHM, CIRBP, CITED4, CLCN6, CLDN11, CLDND1, CLIC4, CLU, CMTM5, CNBP, CNDP1, COCH, COL4A5, COL9A2, COX19, CPNE3, CRCP, CRTC1, CRYAB, CRYBB2, CSTF2, CTSB, CXorf38, CYB5R2, CYP27A1, CYP4X1, CYTH2, DAZAP2, DBI, DDX17, DENND4C, DIRAS3, DOCK10, DONSON, DRC11, DRICH1, DSP, EBAG9, EEF1A1, EEF2K, EFCAB3, EFHD1, ENPP2, EPB41, EPHX1, EXOSC10, EXOSC8, FA2H, FAM153A, FAM76B, FBXO2, FCGR3B, FER1L5, FGL1, FKBP5, FLVCR2, FNDC9, FOLH1, FXYD5, G2E3, GADD45B, GGA2, GIN1, GIT2, GJB1, GJC2, GLI3, GNG12, GOLGA7, GPALPP1, GPATCH8, GPHRB, GRB14, HAPLN2, HAS3, HBEGF, HDLBP, HEXB, HIRA, HLA-DMA, HLA-DPA1, HMGCS2, HMGN2, HPS3, HPS5, HS6ST1, HSD11B1, HSPA2, HTR4, ICA1, ICAM4, ID1, ID3, IFI27, IFI44, IGFBP7, IKZF3, IL21R, IRF1, ISG20, ITGA8, IZUMO4, JADE1, JAGN1, JPH2, KAT7, KCTD3, KIF13B, KLK3, KLK6, KY, LAMP2, LAMTOR3, LAPTM4A, LAPTM5, LCNL1, LEPROT, LGALS8, LHFPL6, LMNA, LMTK1, LRP10, LRRC17, LST1, MAG, MAP10, MAP3K20, MCOLN3, MCTP1, MET, METTL22, METTL23, MEX3A, MGME1, MIDEAS, MMAB, MRPL17, MSI2, MTUS1, MYH11, NAAA, NAALADL1, NAB2, NAMPT, NCR3LG1, NEK10, NEO1, NIBAN1, NINJ2, NIT2, NKX2-2, NNAT, NOSTRIN, NOXA1, NPC2, NPY5R, NSA2, NUDT15, NUPR1, NUPR2, NUS1, OCIAD2, ODF2, ONECUT2, OR11H1, OR56B1, OSTF1, P2RY2, PABPC1L, PABPC5, PATL1, PCMTD2, PDLIM3, PEX1, PEX16, PHF2, PHLDB1, PLAAT3, PLEKHA2, PLEKHF1, PLLP, PLP1, PLTP, PMP22, PNISR, POLR3G, PPBP, PPP2R3B, PPP4R1, PRDM15, PRKACB, PRKCSH, PRKX, PRPF6, PRR21, PSAT1, PTMA, QPCT, RAB3IL1, RAMP3, RASL12, RBFOX1, RBM33, RBM39, RDH5, REG1A, REXO5, RFPL4A, RHBDF2, RNF114, ROM1, RPA3, RPE65, RPS14, RPS27, RPUSD4, RRBP1, RUMY2, S100PBP, SDCBP2, SEMA6A, SERPINA1, SERPINB8, SERPING1, SETD5, SFRP1, SIRT5, SLC12A2, SLC27A1, SLC2A5, SLC38A3, SLC44A1, SLC5A10, SLCO1A2, SMOC1, SNORC, SNRNP70, SOCS2, SP110, SPARCL1, SPATA31C1, SPG7, SPP1, SPRR1A, SPSB2, SRGN, SRSF5, ST18, STAT3, STK26, STRN, SUPT20H, SVIP, SYPL1, SYTL1, TAF1, TAGLN, TAX1BP1, TBC1D3F, TDRD3, TEKT1, TENT2, TGFA, TGFBR2, THNSL2, THOC2, THOP1, TM7SF3, TMA7, TMEM214, TMEM267, TMEM31, TRIM22, TRIM51, TRIM64B, TRIM66, TRIM73, TSPAN8, TSPYL6, TTC23, TWSG1, UBA7, UPF3A, VAMP5, VCAM1, VPREB3, VWA3A, VWF, WDSUB1, WFDC1, XPA, YBX1, YIPF7, ZMYM2, ZMYND12, ZNF331, ZNF473, ZNF536, ZNF626, ZNF75D
Column: TRC2-8-e12358-s003.xlsx-ST_3_-_DEGs_PC-Unnamed_1
Caption: genes are displayed in Table 1; the full DEG list is available in Table **S1**  SUPPORTING INFORMATION  Click here for additional data file

Genes (309): ABCC10, ABHD8, ADGRV1, ADRB1, AFAP1, AK4, ALDH18A1, ALOX12, ALYREF, ANK1, ANK2, ANKRD34A, AP2B1, APEX2, APPL1, ARL17A, ASAP1, ATP6V0B, BCKDHB, BCL11A, BCL6B, BDNF, BEND6, BRI3BP, BRINP3, C12orf43, C19orf12, C19orf44, CACNA1G, CAMKK2, CAPN5, CARMIL2, CATSPERQ, CCDC124, CCDC183, CCDC184, CCDC28B, CCDC60, CCK, CCNG2, CD99L2, CELF3, CEMIP2, CEND1, CENPV, CHMP5, CHST7, CLPTM1L, CLSTN1, CLVS2, CMTM8, CNIH3, COA6, COIL, COLEC11, COMMD10, CPLX3, CRH, CTBP2, CX3CL1, CYB561, CYP26A1, DAXX, DBNDD1, DCLK1, DDB1, DEDD, DIRAS2, DNAJB5, DNAJC21, DNLZ, DROSHA, DTX3, DUSP2, DYRK2, EDC3, EGLN2, EGR1, EGR2, EHHADH, ELAVL4, ENTPD4, EPHA4, EPHA5, ERO1B, ESRRG, EXD2, EXT1, EXTL1, FAAP24, FAM13A, FAM43B, FASTKD2, FBXL12, FBXL20, FEZF2, FGF12, FXYD6, FZD8, GABBR1, GABRE, GALNT9, GBA2, GCC1, GLOD4, GLS2, GPR3, GRIN2C, GRIN3A, GRM2, H2AC19, H4C3, H4C8, H6PD, HES6, HINFP, HMG20B, HMOX2, HS3ST2, HS3ST5, HSPH1, HTR3A, IER5L, IFNGR2, IFTAP, INHBB, INTS4, IRF9, JADE3, KCNB1, KCNIP3, KCNS3, KHDRBS3, KHSRP, KLF6, KLF7, KMT2E, LASP1, LCOR, LNPEP, LONRF2, LRCH1, LRWD1, LUZP2, LYPD1, MAN2B1, MAP1S, MAP2K2, MAP3K10, MAPK8IP2, MARK1, MED14, MEF2C, METRNL, MGAT4C, MGLL, MICAL2, MIPEP, MON1A, MPND, MPRIP, MRPL47, MTARC1, MZT2A, NBPF1, NDRG3, NEUROD1, NEUROG2, NHLRC3, NKIRAS1, NOL8, NPTX2, NR2E1, NRBP1, NREP, NRSN1, NRXN1, NUDT10, NUP50, NXPH2, OCRL, OTUD7B, OXSM, P4HA2, PABPC1L2A, PABPC4L, PACSIN2, PARL, PCDH10, PCDH19, PCSK5, PDE2A, PHF24, PI4KA, PIGN, PKNOX2, PLD5, PLPP4, PLPPR5, POLD3, POLDIP3, POLE4, POMGNT2, PPP2CA, PPP3CB, PRPF40B, PRR14L, PSMC1, PTGS2, PYCR1, PYGO2, RAB23, RAB39B, RAB3A, RAB6B, RALGAPB, RAPH1, RASL10B, RBM48, REXO4, RFXANK, RGPD4, RHBDL1, RHOBTB3, RIMKLA, RIMS1, RIPOR1, RNF157, RNF20, RNF26, RPRM, RRP7A, RSPO2, RSPO3, RSRP1, SAMD1, SDC3, SDR42E1, SEMA5B, SENP8, SEPTIN5, SERTAD1, SESN3, SH3BP5L, SHROOM2, SIK1, SIK2, SIRPA, SLC17A7, SLC29A3, SLC36A1, SLC45A4, SNTG2, SOX21, SP8, SPAG6, SPDL1, SPRY4, SREK1, SRRD, ST13, ST6GAL1, STAMBPL1, STMN2, STS, SULT4A1, SV2A, SYNGR3, TBC1D8B, TBC1D9, TCERG1L, TDRKH, THAP1, TLCD3B, TMEM126B, TMEM151B, TMEM198, TMEM74, TNK2, TNRC6C, TRAPPC11, TRIB1, TRIB2, TRIM24, TRO, TSPAN13, TTC38, TTC9B, TXNRD2, TYW1B, UBALD2, UHMK1, UNC119B, USP21, VAV2, VPS13C, VPS4A, VSNL1, WDR41, WNT7A, XKR4, ZBBX, ZBTB38, ZFPM2, ZNF174, ZNF322, ZNF627, ZNF669, ZNF705A
Column: TRC2-8-e12358-s003.xlsx-ST_3_-_DEGs_PC-Unnamed_11
Caption: genes are displayed in Table 1; the full DEG list is available in Table **S1**  SUPPORTING INFORMATION  Click here for additional data file

Genes (235): ALB, ALDH1L1, ANGPTL4, ANKRD39, ANO10, APLNR, APOM, ASB5, ASS1, AVPR2, BAALC, BACC1, BAD, BCL7C, C11orf58, C1S, CACNA2D4, CACNG6, CCL15, CD58, CDK5RAP3, CDKL3, CERCAM, CHST14, CIRBP, CKAP2, CMTM6, CNBP, COX19, CRCP, CSF2RA, CST3, CTSB, CYP20A1, DAZAP1, DDIAS, DDIT3, DDX19B, DIDO1, DIS3, DPP8, EBAG9, ECE2, ELP2, ENOSF1, ENOX2, EPC1, ERI3, ESRP2, ESS2, EXOSC2, FABP5, FAM107A, FAM181A, FAM50A, FASN, FBXO2, FCGR2B, FECH, FKBP5, FNDC9, FOSL2, GET4, GFRA1, GGA2, GPKOW, GPX1, GRB10, GSDMA, GSR, GSTM1, HAUS6, HELQ, HNMT, HSD11B1L, HSPBAP1, ICA1, ID1, ID3, IGF2BP2, IL17RD, IL27RA, IRF2, ITM2B, ITPA, JAGN1, JPH2, KAT7, KCNN3, KDM4C, KLF4, KMT2A, LAMTOR3, LHFPL6, LINGO4, LOC728392, LPAR2, LYZ, MAGEH1, MAP2K3, MAPRE3, MCL1, MDK, MDN1, MECR, MED16, MICAL1, MRPL17, MTAP, MXD1, NAA25, NAAA, NDEL1, NEBL, NFKBIB, NIBAN1, NIP7, NUBPL, NUMA1, OAS1, OBI1, OCIAD2, OCRL, OR11H1, OR9A4, OSGIN1, PABPC5, PACRG, PACRGL, PALD1, PCSK6, PEG3, PEX16, PEX39, PFKP, PHACTR4, PHF13, PIP4K2A, PLCD4, PML, POFUT1, POLR2I, PPHLN1, PPID, PPP4R1, PRAF2, PRIM2, PRKAR1A, PRPF31, PSMF1, PSPC1, PTGS2, PYCR1, RAB14, RAP2B, RARRES1, RBM3, RCOR3, REC8, REG1A, RFNG, RFX5, RNF169, RPA3, RPL7A, RPUSD4, SAMD14, SAMD15, SCAF8, SCAPER, SCRIB, SEC24B, SERPINA3, SERPING1, SERTAD3, SETD5, SEZ6L2, SF3A2, SLC18B1, SLC19A2, SLC35H1, SMOX, SNW1, SNX22, SOX15, SPAG16, SPON1, SRCIN1, SRSF5, SSB, TATDN1, TAX1BP1, TBC1D2, TCERG1, TDG, TENT4A, TERF1, THOC2, THOP1, TMEM114, TMEM222, TMEM52, TMEM80, TNFSF13B, TNPO1, TPD52L2, TPM3, TRAPPC9, TRIP6, TTLL3, TUBGCP2, UBA7, UBE2L6, UBN2, VASN, VPS41, VWF, WRAP53, XKR6, YY1AP1, ZBTB7A, ZFP14, ZFP36, ZNF136, ZNF185, ZNF266, ZNF45, ZNF451, ZNF473, ZNF562, ZNF575, ZNF614, ZNF676, ZNF75D, ZNF766
Column: TRC2-8-e12358-s003.xlsx-ST_4_-_DEGs_WM-Unnamed_1
Caption: genes are displayed in Table 1; the full DEG list is available in Table **S1**  SUPPORTING INFORMATION  Click here for additional data file

Genes (300): ABCB6, ABCC5, ABHD14A, ACOT6, ADORA2B, ADPRS, ADSS1, AGR3, AHSA1, ALKAL2, ANXA6, AP5M1, API5, APPL1, ARHGAP20, ARL4D, ARMC8, ASPHD2, ASRGL1, ATG7, ATP13A2, ATP5PO, ATP6V1C1, ATXN1, B3GAT1, BICD1, BMPR1B, BRIX1, BTBD1, C12orf43, C8orf88, CA2, CACYBP, CCDC28A, CCDC34, CCDC50, CCNE1, CCT7, CDH22, CELF1, CEMIP, CEP43, CETP, CHAC2, CHCHD1, CHD1L, CHMP5, CHST15, CHST7, CIBAR1, CLK3, CMBL, CNIH3, COG5, COIL, COMMD10, COPS8, COQ6, COX6B1, CREB1, CRY1, CSNK1D, CSNK2A3, CSRP2, DBNDD1, DCN, DCUN1D4, DCUN1D5, DDB1, DDHD2, DENND11, DESI1, DIO2, DKK1, DLG3, DNAJA1, DNAJB14, DNAJB5, DRD1, DTX3, DUSP22, EAF1, EEF1B2, EGFLAM, EGLN2, EGR2, EIF4E, ELOC, EMCN, EXD2, EXOC4, FAF1, FASTKD2, FBXO3, FEZF2, FKBP1A, FKBP4, FRMD6, FXYD6, FZD1, GALK2, GDAP1, GEMIN2, GGH, GLRX, GLRX2, GLS2, GLT8D1, GMCL1, GNG11, GON7, GPR162, GRAMD1B, GRB10, GRIN2C, GTPBP8, H4C3, H4C8, HAPSTR1, HAX1, HEXIM2, HSP90AA1, HSPA4L, HSPA5, HSPA8, HYAL3, IDH1, IFFO1, IFT38, IMPA2, INKA2, INTS13, INTS8, IRAK2, ISCA1, KCNC2, KCNK12, KLF6, KLHL23, KLHL40, LEF1, LIN28B, LIN7A, LMF2, LONRF2, LPGAT1, LRRC27, LRRN1, LYPLA2, MANF, MAP2, MAPK8IP2, MAPKAP1, MED8, METAP1, METTL3, MGARP, MKKS, MLEC, MMD, MMP16, MOSPD1, MPC2, MRPL35, MRPL40, MSRB2, MUL1, NDNF, NDUFA12, NDUFAF7, NEK1, NHSL3, NIN, NME7, NNAT, NOP56, NR2F2, NR4A2, NUDT9, NUP50, NWD1, NXPH2, OIP5, P2RY14, PANK1, PAPOLA, PARG, PARL, PARP6, PBRM1, PCDH10, PCP4, PDHX, PER2, PHB1, PHLDA1, PHOSPHO2, PIK3R1, PITPNC1, PLAG1, PLOD2, PLPPR4, POGLUT2, POLDIP3, POLG2, POLR2M, POTEM, PPFIBP1, PPIH, PPIL3, PPM1E, PPP2R2C, PPP2R5D, PRDX3, PRMT6, PRR14L, PSMD11, PTCD2, PTEN, PTPN9, RAB23, RAN, RAP1GDS1, RBM18, RBM39, RBM4, RBM41, RBM4B, RERG, REXO4, RGMB, RHEB, RHOBTB3, RIPPLY2, RMDN1, RNF34, RPL31, RPS25, RPS3A, RPS6KC1, RPS7, RRP7A, RTN3, SCRG1, SCRN3, SDR39U1, SERF1B, SERF2, SIK1, SIK2, SLC16A12, SLC1A1, SLC36A1, SLC39A9, SLTM, SNRPN, SPRY1, SRPK2, SRSF3, ST13, ST6GAL1, ST8SIA3, STYXL1, SURF6, SVIL, TAC1, TANK, TBL3, TCAIM, TEAD2, TEK, TM2D3, TMEM108, TMEM120B, TMEM167A, TRIB1, TRO, TSPAN4, TTC27, TTC33, TYW1B, TYW2, UCK2, UHMK1, UNC50, USP27X, VPS26B, VWC2, WDR45, WRNIP1, XBP1, ZEB1, ZFPM2, ZNF160, ZNF287, ZNF804A, ZNF823, ZP3, ZSCAN31, ZYG11B
Column: TRC2-8-e12358-s003.xlsx-ST_4_-_DEGs_WM-Unnamed_11
Caption: genes are displayed in Table 1; the full DEG list is available in Table **S1**  SUPPORTING INFORMATION  Click here for additional data file

Genes (65): ACOT8, AEN, ANKMY1, ANO1, ARFGAP1, ARHGEF40, ATG2A, BIVM, C2orf80, CALHM3, CCDC77, CDC42, CMTM3, COL4A2, DENND6B, DUSP22, EMC10, FAM86B1, FGGY, FNIP2, GCSAM, GMCL1, GRPEL1, GTF2IRD2B, HMGN2, HPS5, ISG20, KLHDC8B, LCLAT1, LRRC37B, LSM12, METTL9, MPRIP, NAPA, NFKBIZ, NIPSNAP3A, PAQR6, PARVB, PCGF2, PHAX, PKM, PLEKHG4, PLP2, POGLUT1, PRELID3A, PRKX, PTPN9, RAB21, RAD50, RPL6, RRN3, SEPTIN4, SETD5, SHMT1, SIN3B, SLC46A3, SLC71A2, TIGD5, TRIM66, UNC93B1, URB1, YBEY, ZFPM1, ZNF248, ZNF655
Column: TRC2-8-e12358-s003.xlsx-ST_5_-_DEGs_ITC-Unnamed_1
Caption: genes are displayed in Table 1; the full DEG list is available in Table **S1**  SUPPORTING INFORMATION  Click here for additional data file

Genes (59): ADHFE1, AIF1, AK5, AMBRA1, ARF1, ARF3, ASH1L, ASTE1, BMPR1B, C3, CEP170, CLTB, CSTPP1, CTDSP2, DDHD1, DENND3, DLGAP1, DTD2, GRAP, HMCES, IRF2BP2, KLHL18, LGALS8, LRP1, LRWD1, MSANTD1, NAT9, NEUROD6, NOC4L, NPAS3, PABPC1L2A, PECAM1, PORCN, PRRC2A, RCAN2, REXO4, RPL7, SEMA4F, SLC45A1, SMIM10L2B, SRCIN1, SSBP3, SST, STAU2, SUPT3H, SUPV3L1, TIA1, TMEM108, TRIM23, TRIM9, TRO, TTC9B, TUBG1, UGP2, VEGFB, WDR74, ZC4H2, ZNF322, ZNF607
Column: TRC2-8-e12358-s003.xlsx-ST_5_-_DEGs_ITC-Unnamed_11
Caption: genes are displayed in Table 1; the full DEG list is available in Table **S1**  SUPPORTING INFORMATION  Click here for additional data file

Genes (28): APPL1, ASB5, ASS1, COMMD10, CTSB, EBAG9, FKBP5, GLS2, ICA1, LAMTOR3, LHFPL6, LONRF2, MPRIP, MRPL17, OCIAD2, PCDH10, PEX16, RAB23, REXO4, RPA3, RPUSD4, SETD5, TAX1BP1, THOP1, TRO, TYW1B, UHMK1, ZNF322
Column: TRC2-8-e12358-s003.xlsx-ST_6_-_Shared_DEGs-Unnamed_2
Caption: genes are displayed in Table 1; the full DEG list is available in Table **S1**  SUPPORTING INFORMATION  Click here for additional data file

Genes (58): BRCA1, CADPS, CREB1, CTBP1, CUL4B, DAPK3, DDX54, DIAPH1, DNMT1, EDNRA, FKBP4, FKBP8, GAST, GNRH1, HDAC8, HEXIM1, HK1, HOXA9, HOXB13, IGF1R, IL6R, LEMD3, MAGEA11, MAP2K4, MAP3K13, MARK3, MGAT5, MID1, MYC, PELP1, PFDN5, PITX1, PPARGC1B, PPP1R17, PPP2R2B, PRMT5, RAF1, RET, RND3, RPL11, SAFB, SATB2, SDC3, SEPTIN9, SLC2A1, SMAD1, SMARCA2, SOCS1, STUB1, TBP, TGM2, TLR7, TNFAIP6, TPD52, UBASH3A, UCHL1, USP38, ZAP70
Column: TRC2-8-e12358-s003.xlsx-ST_7_-_Regulators-Unnamed_2
Caption: genes are displayed in Table 1; the full DEG list is available in Table **S1**  SUPPORTING INFORMATION  Click here for additional data file

Genes (22): ALB, ANGPTL4, C1S, CCDC183, COMMD10, CTSB, FABP5, GALK2, H4C3, LRWD1, MRPL17, MTAP, NDUFAF7, PEX16, POLDIP3, PRR14L, REG1A, SETD5, THOP1, TTC38, TYW1B, VPS4A
Column: TRC2-8-e12358-s003.xlsx-ST_8_-_AB_plaques-Unnamed_1
Caption: genes are displayed in Table 1; the full DEG list is available in Table **S1**  SUPPORTING INFORMATION  Click here for additional data file

Genes (23): ALB, C1S, CCDC183, COMMD10, CTSB, FXYD6, GALK2, H4C3, LAMTOR3, MTAP, NDUFAF7, NFKBIB, NUP188, OSGIN1, PEX16, POLDIP3, PRR14L, PSMF1, REG1A, SETD5, THOP1, TTC38, VWF
Column: TRC2-8-e12358-s003.xlsx-ST_9_-_AB_ratio-Unnamed_1
Caption: genes are displayed in Table 1; the full DEG list is available in Table **S1**  SUPPORTING INFORMATION  Click here for additional data file

Genes (17): ANGPTL4, C1S, CTSB, EXOSC2, FABP5, GALK2, JAGN1, LRWD1, MCTP1, MRPL17, NDUFAF7, NHLRC3, PEX16, SETD5, TTC38, TYW1B, VPS4A
Column: TRC2-8-e12358-s003.xlsx-ST_10_-_Norepinephrine-Unnamed_1
Caption: genes are displayed in Table 1; the full DEG list is available in Table **S1**  SUPPORTING INFORMATION  Click here for additional data file

Paper: PMC9609452
